Source: Rummagene, which extracts columns of genes from supplementary tables. Genes are given as human symbols even where the study used another organism, and not in the table's order.

Genes (8): CDK4 FABP4 FASN IFI27 LIPE PNPLA2 SLC2A4 SREBF1
Column: ijms-25-01206.nxml-Table_1-Gene

Paper: PMC10816114
